Paper: PMC5746370
Gene lists read by software from the paper's tables and supplementary files (Rummagene). Names were converted to human gene symbols, whatever the organism studied; row order is not kept.

Column: oncotarget-08-110133-s003.xlsx-Sheet1-SYMBOL
Genes (7): MT-CO1, MT-ND5, MT-CYB, MT-ND6, MT-ATP6, MT-ND1, MT-ND2
